Paper: PMC9704087
Source: Rummagene, which extracts columns of genes from supplementary tables. Genes are given as human symbols even where the study used another organism, and not in the table's order.

Column: IPHB_60_2136205.nxml--No
Caption: CUD-SLN were investigated by the single factor method. The specific formulations are listed in **Table 1**  Single-factor investigation results (n = 3)Optimization of temperatureF1F2F3F4Optimization of HSPC:F68F5F6F7Optimization of CUD:(HSPC + F68)F8F9F10F11
Genes (9): F7 F9 F10 ATP5PF F3 F8 F11 F2 F5
